Paper: PMC9635123
Gene lists read by software from the paper's tables and supplementary files (Rummagene). Names were converted to human gene symbols, whatever the organism studied; row order is not kept.

Column: 12882_2022_Article_2991.nxml--Gene
Caption: and low expression according to the median values. After the data were processed, the **1**  Logistic regression analysis of CRGs in the three GEO databases and the C-indexATP7AATP7BDBTDLATDLDDLSTFDX1LIPT1PDHA1PDHBSLC31A1
Genes (11): DBT DLD FDX1 PDHA1 DLAT DLST ATP7B LIPT1 PDHB ATP7A SLC31A1
